Gene lists read by software from the paper's tables and supplementary files (Rummagene). Names were converted to human gene symbols, whatever the organism studied; row order is not kept.

Genes (565): GSR, COL25A1, LMCD1, TLE2, ELOVL3, ABLIM3, CFI, WNT11, SLC9A9, AMPD3, MBTPS1, BCL7A, SGK1, GIMAP2, ALPK3, ALDH18A1, CYTIP, CIB2, ARPC3, ZBTB16, IL36R, SPRY2, SPP1, IGF2, ZBTB20, COL21A1, C10orf90, TGFA, CCR5, EMILIN2, GPR183, FHL2, HSPB6, ARHGAP18, DPYD, PRCP, TXNDC12, NMI, PNPLA3, CNN1, LGI4, FCGR3A, NPC2, NEIL3, CCL3L1, IGSF6, ADORA3, COPG1, SELL, HSPA12B, RAP2B, SNCG, MOB1A, LIPN, HEY1, RBM20, DCLRE1C, MCC, NATD1, CCL4L2, TXNDC5, CMPK2, FCGR2A, OSTF1, FGFR2, RPN1, CLEC7A, CASZ1, NCEH1, SYBU, HRC, DHRS11, PLAT, COBL, TRMT2B, PKDCC, SLC30A7, GLB1, PDCD1LG2, PRR5-ARHGAP8, PAQR8, DNASE2, GPR137B, FPR2, S100A8, ADAM10, NELFCD, HEPH, DRP2, ARAP2, MYORG, LOXL4, HHEX, GSAP, RASL11A, PCBP2, HPS5, FLNC, PCDH19, TBX3, SNX2, PPT1, BMP2K, PDIA6, TMEM163, MAP1B, STK32B, FAM149A, COLGALT2, ST18, CASP4, TPRG1L, PSAP, IRAK4, BTBD6, CTIF, DBN1, TLR1, HEXA, SNX24, SAMHD1, CNPY2, SLC8A1, NTM, SLC31A1, IL10RB, MYH10, CLIC1, MYO5A, INPP5A, DRAM1, GPR141, NCF2, OLR1, RNASE6, C14orf119, SPTLC2, OSBPL3, PRC1, SLC4A7, RASSF2, MFSD1, PACSIN3, ZNF541, NES, GNS, IL15, CD28, ATXN1L, SAMD15, GPR65, IQGAP2, KIAA1549L, AIF1, PGM2, CPVL, TFEC, GJB2, NAAA, RRAD, VEGFB, CCDC88A, TENM2, KLF9, SHCBP1, SLC16A6, FAM107A, PSMB8, STK4, PLAAT4, CAP1, HAVCR2, OSMR, TASL, ARHGDIB, PIP4K2B, DCX, WSCD1, MGAT4A, DPYS, ECH1, MPV17, IL17D, CYP1B1, STIM1, DUSP5, CPEB1, ADGRE1, HEXB, SOX13, TUBA1C, NOG, CALML4, FMOD, ROS1, VSIG4, FCGR2B, SAT1, MANBA, ST8SIA4, SLFN11, BHMT2, NLRC4, PYGM, ATP1B3, EVI2A, NXN, GCNT2, SEC11C, SEC23B, TUT7, SLC38A11, BTN2A2, SPRY1, LCP1, MCOLN2, FOLR3, MR1, MACC1, CIART, MAPT, ZNF462, SERPINB1, TLR7, FKBP9, COL6A6, TMEM132E, FCER1G, HACD4, CALHM6, C1orf162, CXCL6, RNASE1, NUDT11, SPOCK1, ABRACL, DRC8, EML6, PRIMA1, CLDN4, KDELR3, PLCXD2, MCTP2, MPP1, H4C9, SSC4D, PLCD3, ABCC8, C1orf198, RGS1, THRA, JTB, THSD1, DHRS3, SLC39A14, AXIN2, CPA4, STAT5B, ARHGEF26, LTA4H, CCL4, ENTREP1, PBK, TNFSF8, SLC16A10, ENO1, NR2F2, GALNT15, RNF144A, NANOG, PODN, CKB, LRRC8D, CCRL2, ADCYAP1R1, GRIA1, MAN2A1, NFKBIZ, TMEM52B, PPP2R5D, THBS1, CAMK2N1, COQ8A, PCDH10, NMUR1, RHOJ, SERPINA5, CHI3L2, NRIP3, INS-IGF2, CCDC85A, GALNT16, ERGIC3, ZNF853, CASP8, ATP1A1, NPAS3, NFIX, MAP6, GASK1B, KLLN, SFT2D2, CD200R1, DMXL2, BTK, HPS3, TRIP10, SCN4A, RAB31, ADTRP, OAS2, PARP14, GLA, INMT, ANGPTL8, TMEFF2, SLAMF6, BID, MACROH2A1, PLEK, RNASE2, H4C6, RPN2, KCNB1, ESCO2, ARHGEF4, KCNJ15, TWIST2, TM9SF2, RAB39A, ATP6V1F, CYBB, KMO, H2AJ, PRKX, MSR1, TMEM8B, TBC1D8, EFHD1, GCSAM, GRB10, HLA-DQB2, KIAA1549, PI15, MATN2, SLC39A8, IL7, SLC28A3, ITPR2, TNFSF13B, CD244, SNTA1, DOCK8, NXPH3, CD86, TMEM243, ARK2C, PCSK1, EVI2B, CCL18, H3C4, SLC25A23, CD101, MSX2, LMOD1, MYEOV, IL10, GJB6, TMEM74, FRMD6, CHRNA3, SFRP1, SMAD1, KCNK2, TIMD4, STBD1, MS4A4A, PTGIS, RHOXF1, TPM2, PTPRE, BLNK, SYNPO, NFE2L3, BLCAP, SYT11, NRK, CIMIP2B, FN1, CALR, ATP7B, SEC14L5, CLEC4A, VMP1, ZNF804A, PIGZ, SQOR, PDGFRL, HSPB2, HSPA5, TLR5, PLPP5, SAMSN1, CIAO2A, KCNB2, HLA-DQA1, TEAD3, DMRT2, SNTG2, LGI2, IL17RD, TLR8, SLC6A8, GALNT17, ALOX5AP, ADAM9, SERPINB8, PCBP4, DLEU7, ZHX3, HOXA4, PIP4K2A, CRY2, GRIN2A, PLBD1, ACKR1, SP140, RAB32, MNDA, CFAP54, MRC1, PLA2G2A, PHGDH, RAB11FIP1, NRN1, ITGB1BP1, QPCT, HLA-DRA, SRPX, CASP10, FUCA1, DMRT3, DLGAP5, GALC, NTNG1, PRDX4, OTULINL, RASL10B, KIAA1671, PRDM16, CCL3, RUNX1T1, TSC22D3, ZNF536, LBP, FAM111A, GFOD1, ZDHHC20, FHOD3, ZKSCAN2, ITLN1, TM2D2, GALNT7, FPR1, LYN, ST3GAL3, TRPV3, CXCR4, BTN3A1, EIF4H, HTATIP2, MFSD11, SGK3, RAB5C, IGF2BP3, SLCO1C1, PALM, MS4A7, LAMA3, TUBA1B, RCBTB2, ITGA4, RGS11, IRS1, SHISA6, ARPC2, SCUBE3, DDOST, WNK2, S100A9, RNF130, CACNG8, SCPEP1, SLC50A1, HEY2, MT1G, GPNMB, ADAM17, PRELID1, LY86, GCNT1, TDRD9, PDZRN3, HMCES, CYFIP1, LST1, TREM1, CCNP, GPT, CD34, ESM1, ACTA2, C3orf70, RDH11, AFAP1L1, MARCHF1, TAGLN, DSC2, CTSS, TNFSF15, PLCG2, HIF1A, AMPH, TACC2, GMFG, PKNOX2, CDCA7, PENK, FXYD1, NSFL1C, SYCE1, DNAJB11, CCDC3, RGN, LAMC2, PLEKHB2, RAB29, STXBP1, KYNU, CRLF3, PHLDA3, APOL4, PLXNC1, TMEM59, ITGA11, SLC2A3, CYTH3, PMAIP1, MPEG1, SRGN, KCNE3, CRYL1, ANO2, HDAC11, PDIA3, PCDHGA4, FUCA2, MSX1, USF1, STXBP6, HPSE, LACC1, SORL1, FANCF, GPR84
Column: pone.0183928.s001.xlsx-coexpression-Module_6

Genes (538): GALNT6, C1QC, PRKD1, EBP, NCAPD2, SLC11A1, CD33, ACTB, CDCP1, CFP, ADAMTS19, CAP2, TNIP3, WASF3, SLC43A3, CCDC80, TNF, CD53, LAPTM5, SNX30, CLEC5A, BHLHE41, PURG, MT1E, BIN2, SPTBN1, HLA-DOA, AP1B1, ARSB, CXCL1, TMEM176A, PLB1, TAGAP, PTK2B, LAMA2, CILP, ALDOC, FST, RASSF4, ART4, SPINT2, NLRP3, KCTD8, NUBP1, TMEM179B, MICB, SOWAHA, WDR1, TRIM58, CST3, AKAP12, MMP27, FGF12, SLC37A2, CHIT1, DHDH, TANC2, CD163L1, CCR1, NRBP1, OPRK1, MSRB3, LAT2, OCA2, TMEM147, TMED3, SYNM, KBTBD12, HM13, ACP2, CD300A, SLC24A4, ADPGK, SLC20A1, TIMP1, AFF3, FRZB, PHLDA1, SYNPO2, SPRING1, SIRPB2, QDPR, TCN2, TBX15, MFSD2A, SELPLG, KCNJ3, ALOX5, TMEM178A, HPSE2, HLA-DPA1, MYO1F, NKAPL, CECR2, GPC4, IFNLR1, OAZ1, MAPKAPK3, VSIG10, TSC22D1, FGR, TIPE2, CFB, GPR88, CXCL3, IGSF1, GNGT2, SSTR1, LYZ, TOP6BL, BMF, MS4A6A, APOL1, IL12RB1, PIK3R5, KCNK10, ENHO, MYO1G, KLF5, TMEM208, SPAG5, P2RX7, CHI3L1, PPP1R12B, RTN4, PFN1, RORC, FGF1, PACC1, C2, SHISA3, FBP1, EPDR1, CAPG, PAMR1, PID1, MAPK4, MMEL1, ACRBP, ADIRF, APOBEC3G, ANKS1B, PCSK2, NDP, TMEM176B, TGFBI, RXRG, LDLRAD4, SH3TC2, HLA-DMA, APOC1, TMEM233, GGA2, MT1F, SLC36A1, SCN8A, PARD3B, BCL2L13, PTPRK, SIGLEC14, RNF113A, SYNGR2, CD72, PDPN, TRIM14, STK16, SPATA12, LRCH2, TXNDC15, LDAF1, PI16, LIMCH1, HLA-DPB1, HLA-A, RAB8A, RASSF10, SHC4, HRH2, COLGALT1, LILRA3, NCKAP1L, CDH11, ADA2, MARCO, NRP2, PDIA4, GM2A, ABCB5, SIRPB1, CMKLR1, GPA33, TRIM21, ATG7, CASS4, FYB1, PAQR5, COL28A1, KCNJ8, GGTA1, HLA-DQA1, OAS1, PILRA, NNMT, MDGA2, NMNAT3, HFE, TREM2, ANGPTL7, RGMB, GATA3, IL10RA, FAAP24, FAT3, SLC1A2, NCF1, FTL, TRPV2, RGS6, FAM78A, VEGFC, ST6GALNAC1, LRFN5, ZC3H12D, PPIC, ADGRD1, PTPRC, MYOC, TNFRSF11A, C1R, CD300C, H2AC25, RBM24, ARL11, SLC22A25, RCAN2, FCGR1A, ARHGAP32, SERPINA1, PARVA, MTSS1, ABAT, IFI30, HLA-DQB1, TNFAIP8L2-SCNM1, CYBA, KCNA4, SLC6A12, UBASH3B, CALHM5, SCUBE2, LAIR1, NAGA, RAB42, LRRC25, SALL1, DPEP2, CD300E, CA8, ATP6V1C2, TMEM51, FGF13, AMOT, SLC60A1, MTMR14, ADORA2B, ITGB2, TREML1, PIK3CG, LIMS3, IKZF1, NOD2, ADCY7, ANKRD33B, ST14, MGAT5, JAM2, GRN, RIPK3, SLC29A3, NLRP12, C1QTNF9, MTFP1, CRYBB1, ABCC3, MMP1, FGFBP1, ARRDC5, ABHD17C, RUBCNL, TBXAS1, PLEKHG1, C1orf21, NECTIN4, CD180, ZNF532, NCALD, NHEJ1, SQLE, SND1, SASH3, TDRD5, EDARADD, FMN1, TMEM35A, CNKSR2, HVCN1, LAMP1, PIK3AP1, RBM23, FAM162B, SLC25A19, COTL1, TBL1Y, SLC2A5, SEC61A1, LPXN, CTSB, ETV6, IRF1, SYK, TLR2, ITGAM, CSNK2B, PTGS1, HCK, DOCK2, ACTG2, SCRG1, DAPK2, AP3S2, MKX, TCTN1, OPCML, PLP1, RAET1G, TFCP2L1, RIMS1, CD74, LILRA5, RFX5, GLMP, PIPOX, SMCO4, NDRG2, NDN, C3AR1, UNC13B, HLA-B, XKR4, CENPV, CSF3R, LILRB2, TRAFD1, TMEM86A, C16orf54, JAML, RYR3, PTAFR, BMPR1B, LILRB4, NECAP2, FFAR2, NEU1, ITSN1, SLA, PARP16, SIX1, ADAP2, DGKA, SLITRK2, S100A1, CTSA, SLC24A3, CHST11, STARD5, SATB1, RBM47, VAV1, SCN3B, SDS, ARRB2, KCNK13, LILRB3, FOLR2, MEI1, IFNE, FFAR4, SLC46A2, PMP2, C5AR1, ATP6AP1, FKBP15, CD4, NKAIN3, SYDE2, LRRC59, GRB2, ELOVL1, CD300LF, F10, RPS6KA1, PPP1CA, LYPD6, CD68, C1QA, CD22, RNF212, CTSZ, PLA2G15, LGMN, NME1-NME2, GALNT5, ZNF704, ZWINT, IRF8, SP110, MOV10L1, LILRA2, COL4A6, MAPK13, PLEK2, LCP2, SFMBT2, SLC14A2, PBX1, BMP3, EXO5, CHST15, DSP, CSF2RA, EDEM2, HLA-DRB1, PTPN6, SIGLEC7, CTSH, PARP12, NPL, SIRPA, SLC7A7, GNAL, ATP6V0D1, SOAT1, HACD1, CD163, SLC16A12, PGM5, L1TD1, AKR1C2, TNFRSF10C, RNF182, CD84, SLC6A6, ARHGAP25, PEG10, PIGT, NANS, B9D2, ANKH, EPCAM, PLXDC2, RELT, WDFY4, AKR1A1, SLCO2B1, LYPD5, TMEM217, P2RX4, LHFPL2, MIA, HCLS1, MEFV, LILRA1, TLE1, CNDP2, ATP6V0B, PTPN1, TNFSF13, STAC, GREB1L, HLA-DMB, VAT1L, OASL, KCTD16, SLC4A8, DOK6, NR1H3, TPP1, VAMP8, CFAP210, C1QB, PERP, CEMIP2, SIGLEC9, FHAD1, AMOTL1, CYP19A1, SLC6A15, GBA1, SMAD9, AS3MT, STEAP3, PALM2AKAP2, ERBB3, IL27RA, ZDHHC7, SLC35F1, HOXB7, HK3, CD14, SEMA6A, MASP1, TYROBP, ACP5, SIGLEC10, SCIMP, FPR3, GALNT13, PTPRJ, DNAH3, MTHFD1L, VKORC1, LILRB1, HSPA2, OSGEP, MMP3, SLC16A9, GTF2IRD2, FAM20A, PHKG1, RIN2, CTSL, BST2, TAP1, EGFL6, PHKA1, MINAR1, MYOM1, GSDMA
Column: pone.0183928.s001.xlsx-coexpression-Module_7

Genes (390): CACNA2D4, TPM3, MYOZ2, C22orf39, ADAMTS16, ACO2, HOMER2, FABP7, TMEM178B, SMPX, TNNT3, SLC36A2, CLCN1, LMOD2, LMOD3, RYR1, TNNC2, COA8, LINGO4, FGGY, FBP2, FILIP1, DNALI1, PROX1, E2F8, TMEM11, USP13, PRKCQ, SYNPO2L, TRIM55, ANKRD42, PDZK1, GDA, PLAAT1, TRIM25, CYP2J2, LPIN2, RASL11B, SAA2, RPP14, CASTOR2, AGMAT, IGSF11, NMRK2, KRT31, ASB5, IL31RA, TLN1, PABPC4, FAM184B, MRPL37, ANKRD1, SLC20A2, SLC9A2, PPP1R3C, ABRA, NAP1L4, GMPR, GDNF, PTPRG, ALDOA, MYL11, S1PR3, CFAP46, RAMP1, ATP2A1, MYLK2, ART3, FBXO32, BDKRB1, DBNDD2, MOCOS, SAA1, PTGES3L-AARSD1, SMYD1, TXLNB, BEST3, ACTN3, OPTN, KY, DNAH11, SLC25A11, PTGES3L, RPUSD4, COQ9, CRKL, GOT2, SMTNL1, NRAP, LRRC38, MYH15, PKHD1, HSPB8, MYO18B, BCKDHA, SLC47A2, TM4SF19, TNNI1, PRDX2, GOT1, PPP1R3A, FYCO1, NT5C1A, CHRNA1, TTN, DUSP26, TMEM38A, MYH8, PCK2, GAMT, PKIA, MYL6B, ART5, HS6ST2, ARHGAP36, PPP1R27, PERM1, APOBEC2, MCU, ARX, ENAM, CAV3, NCAM1, MFN2, SIM1, BCAP31, FITM1, STAC3, C10orf71, GAPDH, MYL2, ASB2, ASB14, CSF3, MYL1, SLC38A3, SH2D1B, CSRP3, PAX7, SMDT1, RTF1, YIPF7, MLLT11, PLA1A, TECRL, KBTBD13, MYLK3, LRRC7, FREM2, ADPRHL1, GSDMC, PRSS12, TMEM132B, TCEA3, ASB4, CLCN4, HCN1, CHRNB1, ATP2A2, MYF6, ARMCX2, LRRC3B, DDN, SRL, ANKRD23, PEBP4, ASB11, PGM1, MYL3, UBE2QL1, MYF5, COQ10A, HDAC1, FKBP4, TNNI2, TSPYL1, CACNG6, CACNA1S, SMARCD3, KLHL34, DNER, SLC25A4, CHCHD3, NEK6, EHD4, CORO6, MYH4, TRIM72, MYH6, PADI2, ITGB1BP2, TRDN, DNAJA4, CTTNBP2NL, CAMK2B, SPTB, RPL3L, TRPM6, ARHGAP31, MYOZ3, UBFD1, PTGER4, ADCY2, JSRP1, CSGALNACT1, AGBL1, GLDC, PGAM2, NDUFB10, ASB12, ATP1B4, KCNS3, ACTA1, HSPB3, CUTC, FRAS1, GLT1D1, CKM, NOTUM, PGPEP1L, AMPD1, MUSK, MYOG, UQCRC1, ASB8, GID4, PPDPFL, RNASEH1, TLL1, XIRP1, HS3ST5, MYBPC2, ILDR2, TULP4, GAS2, RNF128, HHATL, IMPA2, KCNJ11, HMGA2, PRKAG3, TMEM52, KCNN2, PDLIM3, KLHL33, LDB3, MED12L, PPP1R14C, LSMEM1, EEF1A2, JPH1, OGFOD1, DLK1, KCNJ16, SMCO1, KERA, SHISA2, PPM1J, ILRUN, MYOT, PAM16, SIX4, POPDC3, PLA2G4F, MYOZ1, FBXO40, FNDC5, MSS51, SH3BGR, NRG4, ANKRD2, DEPTOR, SEMA6C, KCNA7, BOLL, MUSTN1, ITGB6, RAF1, SIRT2, CHRDL2, MYH2, DOK5, HIGD2A, KLHL38, CALML6, NGRN, ABLIM2, LGR5, MYBPC1, CYSTM1, UNC45B, HOMER1, AQP4, MYOM3, ALPK2, CAND2, ART1, RBFOX1, POPDC1, TNNC1, MYOM2, PXMP2, LRP8, CYB5R1, ECI1, SLCO5A1, PGBD5, MB, TMOD4, GPD1L, YBX3, COX7A1, MACROD1, LIPC, SVIL, SLC8A3, MMAB, WIPF3, CAVIN4, CYP27C1, MYADML2, PFKM, SMTNL2, PRMT1, DES, ACTC1, KLHL41, NDUFS2, ACTN2, SLC2A1, KLHL30, MAF1, PAX3, MYH7, MYH1, PRKCD, TRIM54, TRIM63, NOS1, FHIP1A, FSD2, CASQ1, ENO3, OIP5, IDI2, B4GALT5, ARPP21, CKMT2, APBB1IP, HYAL4, LMO7, STRIP2, USP6, UNC13C, SAMM50, SLC29A2, UBE2D4, CHODL, SELENOW, ATRNL1, CMBL, CTXN3, SLN, SHISA4, TCAP, DNAJB6, GPC6, SDHA, MYH7B, ATP1A4, ADSS1, ATP2B2, GADL1, KLHL40, TNNT1, FEM1A, LSMEM2, GALNTL6, PITX2, USP6NL, CMYA5, NEB, NEXN, TPI1, SLC38A4, HJV, XIRP2, MYBPH, TPM1, STON2
Column: pone.0183928.s001.xlsx-coexpression-Module_8

Genes (304): SGK2, ADH4, C14orf180, PLCXD3, SLC19A3, PLAAT3, HEPACAM, PDE11A, KANK1, FHL1, HCAR2, SLC22A3, PDP2, CIDEC, CNTNAP4, PPP1R9A, HLA-DRB5, PALMD, MID2, EIF4EBP2, ADH1B, FRMD3, ZNF514, SORBS1, CSRP2, EZR, DMD, G0S2, RBP4, DPP4, ALDH7A1, AR, CADPS, DNASE1L1, P2RX5, FAXDC2, MME, PLCE1, ANKRD40, ANXA3, LONRF1, TTPA, PECR, GABRA2, ICAM1, FZD4, AKAP1, CDKN2B, MTURN, GPD1, EDN1, DIXDC1, RIMKLB, ITPR1, TNFSF11, KANK4, BMP5, CALB2, GRB14, MAOB, ARHGAP29, RBMS3, NFIB, SH3GL2, NFIA, ATP1A2, CDH20, THRSP, OGA, PKM, MAL2, SCD, CLMN, TMEM139, CSRNP3, EPB42, GYG2, PLEKHO1, ESR2, PPP1R1B, SESTD1, ANKRD29, HK2, CYP4B1, FAM184A, FOS, CRHBP, FGF2, PDE8B, PTPRQ, MYOCD, SULT1C4, PCK1, SVEP1, GYS2, GNAI1, ADIPOQ, LRIG1, S100B, MTARC2, EPB41L4B, NAV3, PLXNA4, CRYAB, YWHAG, SNTB2, LUZP2, FAT2, TJP1, DHFR, PLAAT5, PHACTR3, PARM1, PEX19, CD36, PDE3B, CRIM1, CIDEA, YAP1, ANO3, CYP4Z1, ADRA1A, CAPZB, SH3BGRL2, NFKBIE, ZFPM2, FBLN5, RORB, EBF3, ASXL3, GPAM, ACADL, PWWP3B, EBF2, ENTPD3, FBXL20, LURAP1L, AK4, ECHDC3, PPP2R5A, FRMD1, SH3D19, CACHD1, ADH1C, HCAR1, FHL5, TRARG1, LIPE, AGMO, HADH, EPB41L5, SYTL4, PRXL2A, SH3RF2, SLC25A18, LEP, CCDC148, GRIA4, KCND2, FABP4, APCDD1, CCL14, RELN, C19orf12, VCL, ACOT1, PPFIA2, EBF1, MTARC1, PRKAR2B, ASPHD2, ACVR1C, IGFBP3, HSPB7, NPR3, NPY1R, PGCKA1, ELMOD3, ACSS3, TMEM135, ACSS2, TPX2, SHMT1, ALDH1L1, ID4, TM4SF1, CXCL14, EYS, FAM89A, MEST, CA4, ANKRD30A, GFRA1, KCNIP2, PREX2, AQP7, RASGRF2, COX14, CAVIN2, CAV2, TTC9, CYB5A, MGST1, GLYAT, DRC11, SEMA4A, MRAS, CYP4X1, UBE2H, AKR1C8, APOD, AZGP1, MFAP5, PLIN3, SYN2, NTRK2, GALM, PPP1R1A, RGS5, MRAP, APBB2, JAM3, VKORC1L1, TMEM132C, BCL2, GOLM1, HLF, TMC5, PFKFB1, LGALS12, MGAT2, DNAH9, CDK5, GHR, KLHL31, C1orf115, CAB39L, FBN2, FBXO27, CHRDL1, COL4A5, DSG2, TIMP4, NQO1, KCTD14, STON1, SLC2A6, KCNAB1, MAOA, RNF157, LRRC15, RNF150, MOB3B, H3C7, C6, DPY19L2, MCCC1, ATP9A, PTGER3, NPY5R, PJA1, AGTR1, TF, APOBEC3B, NNAT, GUCY1A2, PELI2, KLB, KL, ABLIM1, NMT2, NWD2, FZD5, ARHGEF28, LIN7A, AKR1C1, JPT1, SIK2, NEGR1, SLC7A10, ACSL1, PLIN4, CHL1, FNBP1L, CNTN3, ADH1A, PTGR1, HMGCLL1, LRP6, SPX, EHBP1, THSD7B, MARK1, ATXN1, DGAT2, PLIN1, C8orf34, EDNRB, PRICKLE2, LPL, RETSAT, SLC16A3, DBX2, ACACB
Column: pone.0183928.s001.xlsx-coexpression-Module_9

Genes (172): CXCR6, KLRB1, CASP5, ICAM3, ZYG11A, IL7R, TRA, CDH1, PAX5, POU2AF1, BTN3A3, GPR15, SLAMF7, WNT10A, CCR4, CNR2, PLAC8, SLC9A7, IL6, VPREB3, CD3G, SIT1, UGT2B17, NCOR2, VIPR1, NUGGC, GRAP2, HLA-DOB, FCRLA, IKZF3, RASGRP1, TRAF3IP3, ICOS, FCRL1, CXCL10, CD8A, KCNA3, DPP6, LY9, SCML4, CXCL9, TXNDC11, CCR2, SLA2, SIRPG, CD96, TESPA1, IDO1, TLR10, PLA2G2D, IGLL5, TSHR, GZMA, PTPN14, GFI1, P2RX1, GZMK, SPAG4, SERPINE2, CD79A, PSME2, PIM2, CD2, CST7, DERL3, CLEC4C, KLHL6, NKG7, BLK, TCL1A, IL2RG, MS4A1, CD3D, THEMIS, ITGAL, MOXD1, PRDM1, HSH2D, CLEC4D, SAMD3, PNOC, GPR18, LCK, LAMP5, TIGIT, SMPDL3B, RAC2, ZBP1, TNFSF14, FCRL3, GPR174, CLEC17A, XCL2, MYB, TBC1D14, CAMK4, SLAMF1, CD27, CD19, DTHD1, ADGRG5, CD3E, IPCEF1, CR2, PRF1, ITK, TNFRSF13C, CLVS2, SHISAL2A, CTLA4, MZB1, RAB39B, ANKRD22, FCRL5, ADAM28, RAB3B, BTLA, SERPINB9, AKR1B15, LEF1, XBP1, IL2RA, CTSW, RHOH, CLDN1, PSMB9, FCRL2, CD247, CIBAR2, EOMES, FCRL6, TREML2, LAMP3, DCC, JCHAIN, TMEM156, PLA2G7, CYFIP2, PRKCB, GZMH, GZMB, BHLHA15, CXCL13, ADAMDEC1, TBC1D10C, KLRD1, FCMR, UBASH3A, LMNB1, IRF4, BCL11B, SEPTIN3, TNFRSF17, STAT1, ACOXL, P2RY10, CCL22, PTPN7, PIWIL2, RUNX2, IFNAR2, CD40LG, DPEP1, CCL5, FASLG, CD48, WWC2, BTN3A2, LGALS2, SPIB, LAX1, FNBP1
Column: pone.0183928.s001.xlsx-coexpression-Module_10

Genes (199): STK10, SLC43A2, BEST1, RAB9B, CASQ2, P2RY6, CCDC69, SECTM1, CYTH1, MT2A, KCNMB1, THEMIS2, UNC93B1, E2F2, ESPL1, NCF4, OS9, POC1A, MYDGF, SGCG, HLA-C, DOK3, TLCD4, CYB561D2, GPR158, TNMD, RRAS2, UACA, LGALSL, ARPC1B, TMEM150B, IRF5, SCAMP2, LPAR5, COL14A1, TOR3A, HEBP2, MXRA5, CCN4, CFL1, GAL3ST4, PCDH20, PLEKHO2, PLCB2, GTSE1, SLC30A1, VMO1, CD37, RCC2, RIMS3, UBE2C, PLOD1, MYO7A, CDH13, GPHN, GPX1, ETV7, GPSM3, PREX1, ABHD12, VASP, HMOX1, RASSF9, CORO1A, FGD3, NINJ1, RUNX1, SSPN, CAMK1D, KIFC1, PI4K2A, NKAIN2, DYNC1I1, XCR1, CADM2, PIMREG, TNS3, TET1, GRK6, MICAL2, TNFRSF1A, ADAP1, SDF2L1, CXCL16, LILRA6, SDSL, DOK2, SLC12A8, CLPTM1L, SIGLEC1, ZMYND15, CHD4, C5AR2, CDC45, CYP2S1, GMPPA, KCNAB2, PLTP, PLK2, RNASET2, FLRT3, OSCAR, PLAUR, PIK3CD, SLC2A9, DGKB, PARVG, SH3BP1, GMDS, TNC, PLD3, HSPA6, NFAM1, OSBPL1A, GINS1, ARHGAP30, CHSY1, PTCHD1, DENND1C, STXBP2, CTSD, ARHGAP9, VDR, SH2B3, GNA15, MAN2B1, TBC1D2, SOWAHD, EYA1, PYCARD, CSF2RB, MLKL, PSMB10, CEMIP, CYTH4, PRRX1, PMFBP1, ITGAX, COMT, PSD4, BNIP3, SPINT1, MYD88, FGD2, FUT7, GAA, CSF1R, MATK, PPIB, AQP3, EPHB2, SUSD6, EGR2, TMEM229B, IRF9, RNPEP, MATN3, GPR55, TEAD1, SLC68A1, INPP5D, CIITA, PLAU, EMP3, VLDLR, HCST, RAD54L, IGFLR1, CARD11, IKBKE, LGALS9, GUSB, MACROD2, ACTG1, TACC3, AP2M1, FERMT3, CA3, IGSF21, IQGAP3, PRKAA2, L2HGDH, MSN, STAB1, MMP19, LMAN2, PCED1B, C1RL, RUNX3, WAS, SMAP2, MAN2B2, PTGER2, PCLO, CFAP263, CMTM7, DMRTA1, MAP4K1, RAVER2
Column: pone.0183928.s001.xlsx-coexpression-Module_12

Genes (154): TYMS, SELE, KIF14, CXCL2, ARHGEF37, TOP2A, SLAMF8, SKA1, ASF1B, CLSPN, H2BC12, PDE6B, CCL7, ORC1, H2AC12, ANLN, ZNF185, RRM2, GNG4, DCSTAMP, BCL6, TRIM45, APOBEC3A, NCAPH, FCN1, BEND6, PTTG1, PCDHGB1, H2AC17, KIF20A, FAM32A, H4C14, TLN2, VOPP1, H4C12, CDC25A, MKI67, KIF2C, ADGRE2, H2BC17, CDCA8, SNX20, DTL, PRKG1, CENPA, NEK2, PXDNL, H1-5, H4C1, MELK, H2BC11, CDC6, ITIH5, H3C14, H2BC15, MT1H, PKD1L2, PCLAF, NLRP2, DUSP2, TMSB10, H2AC4, DAZL, CEACAM21, HECA, CFD, SSR4, H2BC13, ASPM, CENPF, H3C1, COXFA4L3, H2BC9, TRIP13, SUSD3, SKA3, ORC6, CSTB, H3C2, CCL2, H1-1, FGFBP2, TPM4, MMP13, ATOX1, DIAPH3, GSN, DNAJC1, IL1B, CYP4F12, BATF, SSR2, SELENBP1, ARHGAP11A, HOXA5, STMN1, LILRA4, CD79B, RCAN3, GINS2, H3C3, H4C4, CKAP2L, E2F7, CEP55, SEPTIN6, CDC20, H3C12, CGAS, H3C10, PEG3, OLFM1, EAF1, HLA-DQA2, KNL1, CDCA2, SGO1, KIF4A, EGFR, MAX, H3C8, BIRC5, HJURP, CTDSPL, UBE2L6, TSPAN33, S100A11, H3C11, PGAP4, COL6A5, FCAR, HMMR, CCNB2, MCM10, H2AC8, BUB1B, H2AC14, AMIGO1, PGAM1, H2BC18, MCEMP1, EXO1, H2AC11, RMI2, TIFAB, H2AC19, TRPM3, ERP29, H4C13, H2AC16, BUB1, H1-3, H2BC14, ECHDC2
Column: pone.0183928.s001.xlsx-coexpression-Module_13

Genes (127): ANK3, GABRA4, APLP2, ERRFI1, GALNT12, NALCN, CYB5R2, TIAM1, DOCK3, ASAP2, GABRB1, CLUL1, EFNA5, GALNT10, NTN4, PDE1A, ADAMTSL3, COLEC12, MTUS2, SLC1A1, FLNB, MAL, TSPAN15, SH3RF1, TPD52L1, FGF10, TMEM100, SEMA3A, PROCR, FAM135B, UNC5C, UST, CMKLR2, MYO5B, CADM1, ACKR3, RAB37, IGSF10, ADAMTS3, VCAM1, C1QTNF7, DNASE1L3, ARHGAP20, MINDY2, CRISPLD1, TMT1B, ABCB4, MRAP2, ALDH1A3, CCBE1, TASP1, LRRN1, GFPT2, MGAT4C, PCDHA11, CLIC5, HBEGF, ADGRG2, EML1, FYN, MYO1A, HHIP, PCSK6, SMAD3, CRTAC1, ZNF385B, DAPK1, TGFB2, PRG4, HTRA4, SCARA5, SASH1, ETV5, IDS, EFNB2, SLC2A12, SV2B, KHDRBS3, GRAMD1B, DPYSL2, RAET1E, SEMA5A, CTTNBP2, ROBO2, GUCD1, CYRIA, GPC5, NR1I3, PLEKHA2, TOX3, MYPN, ITGBL1, FMO5, SEMA3E, DAB2, MEDAG, THBS4, PSD3, SLC30A8, PCDHAC2, SIPA1L1, OLFM3, PPM1L, CDR2, KCNQ3, PAK5, TNFRSF19, ZSWIM6, TRHDE, CREB5, FGF5, APP, SOX5, GRK5, LMO2, CDK14, ITGB8, CLU, CDON, CPNE4, BAMBI, HTRA1, SORBS2, BTC, ECRG4, HRH1, TMEM196
Column: pone.0183928.s001.xlsx-coexpression-Module_14

Genes (117): LYSMD1, PLCD4, CHD6, COL4A3, IHO1, TMSB4X, MLYCD, MTMR3, ATP6V0E1, SLC41A2, MACF1, INSR, GARRE1, MECR, ARID1B, GNB4, KCNJ10, ACOX2, GREM1, PCDHB3, MAGI2, ZBED2, KIAA1217, CBFB, PF4V1, EPYC, TRAP1, DNAJA1, GOLGA8O, ADD1, PIK3C2B, MAPRE1, MAST2, PSME1, MED19, PAICS, S100A4, GSTO1, C1orf54, UCKL1, SEMA4F, MAPRE3, CAPNS1, ZNF124, HAPLN1, FAM78B, SLC25A5, BUD31, OSTC, EPS15L1, MTHFD2, RNASEH2B, OSBPL10, CORO1C, RPL39L, GTSF1, EXOC8, PRPS2, YPEL1, SPA17, TMEM170A, PI4K2B, ZNF34, PPIA, TRIO, IFT57, DNAJA3, SPCS1, CXCL5, PC, PSMB3, PYM1, IFNGR2, PRDX1, CREBL2, SERP1, PSMD9, PDK2, BCL9, IDH3B, COX6A1, SLC10A6, AP1S3, CYTL1, NCKAP5, LY96, RGS10, TNRC6C, MCUB, RNASEH2A, UBE2Q1, ARF4, S100A10, POU6F1, ZFP57, DAZAP2, MTFR1L, TAC1, LSM1, SELENOH, AKT2, GET3, DAD1, CLEC9A, ZER1, DOC2B, DSE, TUBA8, CKLF, POLR2G, DSCAML1, H2BC26, KALRN, CEP15, GSTM2, TMEM164, CAMK2G
Column: pone.0183928.s001.xlsx-coexpression-Module_15

Genes (90): PDZD2, C2CD2, ACOT2, NMB, MAST4, ORMDL3, YBX2, HOOK2, MCAM, ARFGEF3, MOCS1, SLC2A4, CPAMD8, CNTFR, INHBB, TYRO3, C1orf74, DACH1, HK1, HILPDA, SNRPB, AGPAT2, ADRA2A, CD300LG, AIF1L, RDH5, AOC3, PFKFB3, RBPMS, NTRK3, SCNN1B, MYH14, ADGRL3, FASN, TDO2, ADCY5, ECSCR, ASPNAT, NPR1, CLSTN2, MLXIPL, CEBPA, MESP1, AIFM2, EDNRA, EIF2B2, ADAMTS9, TM7SF2, TBCB, DCUN1D3, RARRES2, SUSD5, KLF15, HIF3A, KLHDC7A, BTNL9, SULT1A2, RASD1, TJP2, KCNMA1, MTMR12, TKT, IRS2, GPT2, PLIN5, SLC29A4, MDFI, KRT8, DGKI, DMTN, FSTL3, KLHL3, MTA3, EFNA1, PLEKHG6, PLPPR4, SPATA18, PNPLA2, DTX1, GPR146, MGLL, RCL1, ANGPT4, RNF19B, GPC3, IRX6, DUSP4, AKR1B1, FOXL2NB, ITGA7
Column: pone.0183928.s001.xlsx-coexpression-Module_16

Genes (62): TRAF3, CD5, S1PR4, GNLY, NLRC3, JAK3, SLC12A3, LTB, CXCR3, MYCL, CD6, TBX21, PTPRCAP, NIBAN3, RASSF5, JAKMIP1, P2RY8, ISG20, SDC1, ACAP1, BCL11A, CCL19, ANO9, IL21R, SEMA4D, CCR7, CD8B, TMC8, SH2D2A, CD1D, NUAK2, ADAM8, CARMIL2, GPR12, ZAP70, RAB11FIP4, PIF1, SYTL1, IL2RB, KLHDC7B, AKR1B10, NUP210, CLEC10A, TCF7, PDCD1, BICDL1, LIMD2, APOL2, CDHR1, CH25H, TNFAIP3, SPOCK2, FANCA, ITGB7, TGM2, CD7, ZNF831, EPHA1, DCANP1, CPNE5, MAP3K9, HS3ST3B1
Column: pone.0183928.s001.xlsx-coexpression-Module_17

Genes (43): NRDE2, ZSCAN29, SLC25A28, HYAL2, CDK2, SLC60A2, VPS33B, ERG28, TBL2, XXYLT1, PET117, MOV10, TMEM231, DHX33, MARCHF9, SCAMP3, TTC12, MAD2L1BP, COPS7B, HLA-F, TNFAIP1, TYW2, WDR31, WWOX, SLC39A11, SMPD1, ZNF846, TSPAN17, KCTD18, SLC37A4, TMEM205, TARBP2, CHIC2, DFFB, PHKG2, NBPF11, SORD, TUFM, GEMIN4, TOMM34, RSPH3, FAM161B, ARMC6
Column: pone.0183928.s001.xlsx-coexpression-Module_18

Genes (34): ERICH3, PRR5L, UBAP1, PKP1, ATP8B2, KLF4, CTBP2, SNED1, STAC2, SUSD4, CUX1, C10orf105, SYT17, ZBTB7C, GPRC5A, BDKRB2, SIX3, KCNN3, AKAP13, HAS1, PRDM6, XYLT1, PCDHA3, DLX3, CIT, ERC1, ALDH3B1, FZD10, SCUBE1, S100A3, DLX4, ZNF608, EPHA6, SHANK2
Column: pone.0183928.s001.xlsx-coexpression-Module_19

Paper: PMC5580991 (part 2 of 2)
